Paper: PMC11586126
Source: Rummagene, which extracts columns of genes from supplementary tables. Genes are given as human symbols even where the study used another organism, and not in the table's order.

Column: supplemental_table_s1-s9_bbae614(1).xlsx-TableS2-Unnamed_6
Genes (44): ADGRG4, AMY1A, ARL10, ATP5PD, B2M, BCL2L13, BRDT, CCDC175, CCL4, CD7, DCLRE1A, DNAAF8, DNAH7, EDN3, ENTR1, FNDC7, FREM3, GOLGA2, KIF23, LASP1, LYPD6B, MGA, MOB1A, MYO15A, NMI, NMU, PREPL, QRFP, QRFPR, RALGAPA2, RANBP17, RDM1, RIPK3, SAMD14, SETD6, SLC39A6, SLC47A2, TERF2, TNIP3, TSPO2, WNK4, XAF1, ZNF839, ZP2

Column: supplemental_table_s1-s9_bbae614(1).xlsx-TableS2-Unnamed_7
Genes (1529): AASDHPPT, ABCA5, ABCB7, ABCB9, ABCG1, ABHD2, ABI3BP, ABL1, ABTB1, ACADL, ACAP3, ACKR3, ACOX3, ACP3, ACSL5, ACTN2, ACTR3, ACTR3B, ACVR2A, ADA, ADAM12, ADAM23, ADAM33, ADAMTS17, ADAMTS18, ADAMTS20, ADAMTS5, ADAMTS9, ADAT2, ADCY2, ADCY5, ADCY8, ADD3, ADGRB1, ADGRB3, ADGRD1, ADGRG2, ADGRG4, ADGRL3, ADGRL4, ADO, ADPRH, ADRA1B, ADRA1D, ADRA2A, ADRB2, AFG2A, AGA, AGAP1, AGBL4, AGR3, AGRN, AGTR1, AGTR2, AHI1, AHR, AHRR, AIG1, AKAP5, AKAP6, AKIP1, ALDH1A3, ALDH8A1, ALK, ALKBH1, AMBRA1, AMER3, AMMECR1, AMY2A, ANAPC10, ANGPT1, ANK2, ANKMY2, ANKRD13B, ANKRD13C, ANKRD26, ANKRD33B, ANKRD50, ANKS1B, ANKS6, ANO3, ANO6, ANOS1, ANTXR2, ANXA13, APBA2, APBB2, API5, APOBEC2, APP, APPL2, AQP11, AQP9, ARAP2, ARHGAP10, ARHGAP15, ARHGAP20, ARHGAP21, ARHGAP22, ARHGAP26, ARHGAP27, ARHGAP42, ARHGAP5, ARHGAP6, ARHGAP8, ARHGEF1, ARHGEF4, ARHGEF7, ARHGEF9, ARID2, ARID4B, ARIH2, ARL4A, ARL4C, ARRDC4, ARSG, ARSJ, ASIC2, ASPH, ASTL, ATE1, ATF3, ATF7IP, ATG16L1, ATG4C, ATG5, ATG7, ATIC, ATP10A, ATP12A, ATP13A4, ATP5MC3, ATP6V1E1, ATRX, ATXN1, ATXN7L1, AUH, AUTS2, AVPR1B, AZIN1, B3GALT6, B3GAT1, BACE2, BANK1, BARX1, BASP1, BBX, BCAS1, BCAT1, BCHE, BCL11A, BCL2, BCL2L11, BCO2, BDKRB1, BDNF, BFSP1, BHLHE23, BICD1, BICD2, BIN1, BLTP3A, BLVRA, BMP5, BMPR1B, BMPR2, BNC1, BOD1, BOD1L1, BRAF, BRD1, BRD3, BRF1, BRINP1, BRMS1L, BRSK2, BTNL2, C11orf91, C12orf75, C14orf132, C14orf180, C1GALT1C1, C1QTNF12, C1QTNF7, C1QTNF8, C2CD5, C2orf72, C5, CA12, CACHD1, CACNA1B, CACNA1H, CACNA1I, CACNA2D1, CACNA2D3, CACNA2D4, CADM2, CALD1, CALML4, CALN1, CAMK1D, CAMK1G, CAMK2G, CAMKMT, CAPN5, CASK, CASQ2, CAV1, CBL, CBLB, CBLN1, CBLN2, CBX7, CCDC170, CCDC34, CCDC60, CCDC71L, CCDC80, CCDC82, CCDC91, CCDC92, CCDC93, CCNE1, CCNY, CCSER1, CCT6A, CD101, CD109, CD226, CD2AP, CD5, CDC42BPA, CDC7, CDC73, CDCA7, CDH11, CDH13, CDH18, CDH19, CDH2, CDH20, CDH22, CDH4, CDH5, CDH6, CDH7, CDH8, CDH9, CDHR3, CDK17, CDYL, CEBPB, CELF2, CEMIP, CENPI, CENPW, CEP162, CEP170, CEP170B, CEP85L, CFAP58, CH25H, CHD1L, CHD9, CHL1, CHN1, CHORDC1, CHRM3, CHST10, CHST11, CHST9, CIMIP4, CIT, CITED4, CLDN17, CLINT1, CLMP, CLN6, CLRN3, CLSTN2, CLUL1, CLVS1, CLVS2, CMC1, CNKSR2, CNOT2, CNR1, CNTN1, CNTN3, CNTN4, CNTNAP5, COBL, COG5, COL14A1, COL1A2, COL21A1, COL22A1, COL25A1, COL27A1, COL5A1, COL5A2, COL6A1, COL6A2, COL8A1, COLEC11, CORIN, COX10, COX16, COXFA4, CPB1, CPEB4, CPED1, CPXM2, CPZ, CRBN, CREB1, CREB3L1, CREB5, CRHR1, CRIM1, CRISPLD2, CRLF2, CRMP1, CRPPA, CRY1, CSMD1, CSMD2, CSMD3, CSRNP1, CSRNP3, CTBP1, CTDSPL, CTDSPL2, CTNNA2, CTNNBIP1, CTNND2, CWC22, CWC27, CXCL12, CYFIP2, CYP1A2, CYP1B1, CYP20A1, CYP24A1, CYP26B1, CYRIB, CYTH3, CYYR1, DAAM2, DAB1, DACH1, DACH2, DAP, DCDC1, DCLK1, DCTN5, DCX, DDO, DDX18, DDX60, DELE1, DENND1A, DENND3, DGKD, DGKZ, DHRSX, DIAPH2, DIAPH3, DIS3L2, DISC1, DISP3, DKK2, DKK3, DLG1, DLG2, DLGAP4, DLK1, DLL4, DMD, DMTF1, DMXL2, DNAAF8, DNAH10, DNAH11, DNAI4, DNAJB14, DNAJB2, DNAJC13, DNAJC19, DNAJC24, DNM1, DNM1L, DNTT, DOCK11, DOCK5, DOK2, DOK5, DPP6, DRAM1, DSCAM, DSEL, DTHD1, DTNA, DUSP1, DUSP26, DYNC1I2, DYSF, E2F7, EAF2, EBF1, EBF2, ECHDC3, ECI2, EDAR, EGFL6, EGFR, EGR4, ELAC2, ELAVL4, ELN, ELOVL6, ELP6, EML1, EML4, EML6, EN1, ENOX1, ENPP6, ENTREP2, EOLA2, EPAS1, EPB41L2, EPHA4, EPHA6, EPHA7, EPHX1, EPM2A, EPRS1, EPS8, EPYC, ERC1, ERCC5, ERGIC1, ERICH1, ESRRB, ESRRG, ESYT2, ETNK1, ETV5, ETV6, EVC2, EXD2, EXOC2, EXOC3L4, EXOC5, EXOC6B, EXOSC7, F2, F9, FAM120B, FAM133B, FAM135B, FAM171B, FAM193A, FAM20C, FAM234A, FAM3B, FAM3C, FANCD2OS, FAT3, FAT4, FBN3, FBRSL1, FBXO32, FBXO5, FBXO7, FBXW11, FBXW4, FDX2, FERD3L, FEZF1, FGF13, FGF14, FGF20, FGF4, FGF5, FGF9, FGFRL1, FGL1, FHL3, FIBIN, FIG4, FIGN, FILIP1L, FIP1L1, FKBP1B, FLI1, FLNB, FLRT2, FLT1, FNDC1, FNDC3B, FOXA2, FOXF1, FOXG1, FOXI3, FOXK2, FOXL2, FOXN4, FOXO3, FOXO6, FOXQ1, FRAS1, FRK, FRMD4A, FRMD4B, FRMPD4, FSD2, FSTL5, FTO, FUT8, FYN, FZD4, GAB1, GABBR2, GABRA4, GABRA6, GABRB3, GABRG3, GABRR3, GADL1, GALC, GALK2, GALNT1, GALNT10, GALNT17, GALNT18, GALNT2, GALNT5, GALNT9, GALNTL6, GAP43, GARRE1, GATA3, GBE1, GBF1, GCLC, GCOM1, GFRA2, GFRA4, GJA1, GJB5, GLB1L2, GLIS1, GLRX3, GLT1D1, GLUD1, GMDS, GMEB1, GNAI1, GNG4, GNPNAT1, GPALPP1, GPAM, GPATCH2, GPC2, GPC5, GPC6, GPD1L, GPM6B, GPR158, GPR22, GPR37, GPR50, GPRIN2, GRB14, GRIA1, GRIA4, GRID1, GRID2, GRIK1, GRIK2, GRIK3, GRIK4, GRIN1, GRIN2B, GRIP1, GRM3, GRM4, GRM5, GRM7, GRM8, GRXCR1, GSK3B, GSTA3, GSTT1, GUCY1A2, GYPC, GYS2, HACE1, HAND2, HDAC4, HDAC9, HDHD5, HECA, HECTD4, HEMK2, HHAT, HHIP, HIF1A, HIKESHI, HIVEP1, HIVEP2, HIVEP3, HLX, HM13, HMG20A, HNRNPA3, HNRNPH2, HOMER2, HS1BP3, HS3ST1, HS3ST3B1, HS3ST5, HS6ST1, HS6ST3, HSBP1, HSP90AA1, HSPA4, HTR1F, HTR2C, HTR4, HTRA3, HYI, ICA1, ICOSLG, IER5L, IFNAR2, IFNG, IFT43, IGF1, IGF2, IKZF2, IL12B, IL17REL, IL1RAPL1, IL1RAPL2, IMMP2L, IMPG2, INPP4A, INPP5E, INS-IGF2, INSIG2, IRS2, IRX3, IRX5, IRX6, ISM1, ISX, ITGA1, ITGAD, ITM2A, ITPKA, ITPR1, JAK1, KALRN, KATNAL1, KCNA4, KCNB2, KCNC2, KCND2, KCND3, KCNE4, KCNG3, KCNH1, KCNH7, KCNIP1, KCNIP4, KCNJ15, KCNJ16, KCNJ2, KCNK5, KCNK9, KCNMA1, KCNMB1, KCNMB2, KCNN2, KCNT2, KCNU1, KCNV1, KCTD12, KCTD15, KCTD16, KCTD3, KCTD8, KDM4A, KDM8, KIAA0319L, KIAA1217, KIAA1549, KIAA1958, KIF16B, KIF18A, KIF23, KIF25, KIF26A, KIF26B, KLF12, KLF3, KLF6, KLF8, KLHL1, KLHL17, KLHL29, KLHL4, KLHL42, KLHL9, KPNA3, KRT18, LAMA3, LAMA4, LAMP2, LAPTM4A, LAPTM5, LARGE1, LARP4B, LCOR, LCP1, LDB2, LDLRAD3, LEF1, LHFPL3, LHFPL6, LHPP, LIMCH1, LIPI, LMO1, LMO3, LMO4, LPAR1, LPP, LRATD1, LRCH2, LRFN2, LRIT2, LRP12, LRP1B, LRP2, LRP5, LRPAP1, LRPPRC, LRRC32, LRRC39, LRRC49, LRRC4C, LRRC9, LRRTM3, LSAMP, LSM11, LSM3, LTBP1, LTK, LUC7L, LUZP2, LYPLAL1, LZTS1, MACROD2, MAD1L1, MAD2L1, MADD, MAFB, MAGI1, MAGI2, MALRD1, MAML3, MAN1A1, MAN1C1, MANBA, MANEA, MAOA, MAP3K20, MAP3K3, MAP3K7, MAPK11, MAPK8, MAPK8IP3, MAPKBP1, MARCHF8, MARCKS, MARK3, MASP2, MAT1A, MAT2B, MBL2, MBNL3, MC3R, MCF2L2, MCPH1, MCTP2, MDGA1, ME1, ME3, MECOM, MED12, MED14, MED30, MEGF11, MEIS2, METRNL, METTL27, MFNG, MFSD11, MGAT4C, MGMT, MGRN1, MIA2, MIB1, MICALL2, MINAR2, MKI67, MLLT10, MLYCD, MMD2, MMP16, MMP17, MOCOS, MOCS1, MOGAT1, MON2, MOV10L1, MPHOSPH10, MPPED2, MRAS, MRC2, MRNIP, MRPL3, MRPL39, MRPS22, MSH3, MSX2, MTA3, MTDH, MTHFSD, MTMR8, MTMR9, MTPN, MTR, MTUS2, MTX2, MXD4, MXRA8, MYBL2, MYBPC3, MYCBP2, MYCN, MYLIP, MYO1C, MYO1F, MYO3A, MYO7A, MYOM2, MYRIP, MZT1, N4BP1, NAALADL2, NALCN, NALF1, NARS2, NAV2, NAXD, NBEA, NCALD, NCAM2, NCEH1, NCK2, NCKAP5, NDFIP2, NDP, NDST3, NDST4, NEBL, NECTIN1, NECTIN3, NEIL3, NELL1, NELL2, NEO1, NEURL1, NFATC2, NINJ1, NKAIN1, NKAIN2, NKD1, NKRF, NLGN1, NLRC3, NME7, NMNAT3, NMUR2, NNT, NOC4L, NOM1, NOS1, NOX3, NOX4, NPAS3, NPNT, NPS, NPTX2, NPY, NR2F2, NR3C1, NR3C2, NRG3, NRG4, NRK, NRXN1, NRXN3, NSD3, NSG2, NSUN3, NUAK1, NUCB2, NUDT14, NUDT7, NYAP2, OCA2, OLFM1, OLFM4, OLIG3, ONECUT1, OPN5, OPRM1, OSBPL3, OSBPL6, OSBPL8, OSR2, OSTN, OTOGL, OTOL1, OTUD7A, P2RX5, P3H2, P4HA2, PACRG, PAH, PAICS, PAK1, PALMD, PAMR1, PAPPA, PARD3, PARD3B, PARVA, PAWR, PAX1, PAX2, PAXIP1, PCBD2, PCBP2, PCDH1, PCDH11X, PCDH17, PCDH19, PCDH20, PCDH7, PCDH9, PCF11, PCGF5, PCLO, PCMTD1, PDE10A, PDE1A, PDE3A, PDE7A, PDE7B, PDE9A, PDGFA, PDGFD, PDGFRA, PDIA5, PDLIM5, PDZRN3, PDZRN4, PELI2, PENK, PEX14, PEX5L, PEX7, PFDN4, PFKP, PGBD5, PGRMC1, PGRMC2, PHACTR1, PHB1, PHF10, PHF2, PHF21A, PI16, PIAS2, PICALM, PIEZO2, PIGL, PIK3AP1, PIK3C2G, PIK3C3, PIK3CD, PIK3R5, PIM3, PIP4K2B, PITPNA, PITRM1, PIWIL1, PKD2L1, PKD2L2, PKHD1, PKN2, PLA2G4F, PLAGL1, PLCB1, PLCB4, PLCG2, PLCL2, PLEKHA3, PLEKHA5, PLEKHA7, PLEKHH1, PLEKHO2, PLG, PLS3, PLSCR5, PLXNA1, PLXNA2, PLXNB2, PMEPA1, PMP22, POT1, POU2F3, POU3F1, POU3F3, PPA2, PPARG, PPEF1, PPFIA2, PPFIBP2, PPM1H, PPM1K, PPM1L, PPP1CB, PPP1R26, PPP1R36, PPP1R3A, PPP1R3C, PPP1R9A, PPP1R9B, PPP2R2C, PPP3CA, PPP4R2, PRDM15, PRDM5, PREP, PRICKLE1, PRIMPOL, PRKAG2, PRKAR2B, PRKCE, PRKCQ, PRKD1, PRKX, PROM1, PRR5L, PRRG1, PRRG3, PRSS12, PSCA, PSD, PSEN2, PSPC1, PTBP2, PTCHD4, PTH1R, PTP4A3, PTPN21, PTPN5, PTPRG, PTPRN2, PTPRT, PTPRU, PUDP, PUS10, PUS7, PWWP2A, PXDC1, PXYLP1, QDPR, QKI, QRFPR, RAB2A, RAD23B, RAD51AP2, RAG2, RAI2, RALA, RALGAPA2, RAP1GDS1, RAPGEF2, RAPSN, RARB, RASA3, RASGEF1A, RASSF10, RB1CC1, RBFOX1, RBM26, RBMS3, RBP3, RC3H1, RCOR1, RECQL5, RELN, RERGL, RET, REV3L, RFC3, RFX4, RFX8, RGL1, RGMA, RGS1, RGS12, RGS13, RGS17, RGS18, RGS19, RGS6, RGS7, RGS8, RILPL1, RIMBP2, RIPK2, RNF113A, RNF150, RNF4, RNF43, RNGTT, ROBO1, ROBO2, ROR1, RORA, ROS1, RPGR, RPL21, RPLP1, RPN2, RPS12, RPS16, RPS24, RPS27A, RPS6KA2, RPTOR, RREB1, RRP15, RSPH9, RTN1, RUMY1, RUNX1T1, RWDD3, RXFP2, RXYLT1, RYR2, SACK1B, SALL1, SAMD11, SAMD14, SAMD9L, SAMTOR, SASH1, SCEL, SCHIP1, SCN1A, SCN3A, SCN4A, SCN5A, SCUBE1, SDC3, SDK1, SEC14L1, SEC22C, SEC24B, SEL1L, SELENOK, SEMA3C, SEMA3D, SEMA5A, SEMA5B, SEMA6B, SEMA6D, SEMA7A, SENP6, SEPTIN8, SERINC2, SERTM1, SESTD1, SETD4, SFMBT2, SFSWAP, SFXN1, SGCD, SH2D1B, SH3BP5, SH3GL3, SH3PXD2A, SH3PXD2B, SHANK2, SHH, SHISA6, SHOX, SHPRH, SHROOM3, SI, SIK2, SIL1, SIM2, SIN3A, SIPA1L1, SIX2, SKAP1, SLC10A2, SLC13A1, SLC16A8, SLC18A1, SLC22A23, SLC22A4, SLC24A4, SLC26A7, SLC26A9, SLC2A13, SLC30A10, SLC35B3, SLC35F1, SLC35F3, SLC38A1, SLC39A10, SLC39A11, SLC49A4, SLC4A11, SLC5A9, SLC6A1, SLC6A4, SLC7A1, SLC7A2, SLC7A6, SLCO1B3, SLCO3A1, SLIT2, SLITRK4, SLK, SMARCAL1, SMOC1, SMOC2, SMOX, SMYD2, SMYD3, SNAP47, SNCA, SNTG1, SNX13, SNX19, SNX7, SOBP, SORBS2, SORCS3, SOX5, SOX6, SOX8, SPAG16, SPAG17, SPATA17, SPHKAP, SPOCK1, SPOCK3, SPON1, SPOPL, SPRY1, SPRY2, SPRY3, SPSB1, SPSB4, SPTBN1, SPTBN5, SPTSSA, SRPK2, SS18L1, SSTR1, SSTR4, ST3GAL1, ST3GAL3, ST6GAL2, ST6GALNAC1, ST6GALNAC3, ST7, STAB2, STK10, STK11IP, STK32B, STMP1, STOX2, STRAP, STXBP5L, SUCLG1, SUFU, SUGCT, SULT1E1, SUPT4H1, SUPT7L, SUSD4, SVIL, SYBU, SYNE1, SYNJ2, SYNJ2BP, SYT1, SYT10, SYT16, TACR3, TAF15, TAF3, TAFA2, TAFA3, TAFA4, TAFA5, TAGAP, TANK, TAS2R4, TASP1, TBC1D1, TBC1D14, TBC1D32, TBC1D5, TBCK, TBL1XR1, TBX15, TBX18, TBX3, TBX5, TBXAS1, TBXT, TC2N, TCHH, TCTN3, TDRD15, TDRD3, TDRP, TEKT3, TENM2, TENM3, TENM4, TENT5A, TFAP2B, TFCP2L1, TFEC, TFPI2, TGFB2, TGFBR2, THADA, THBS2, THEMIS, THSD1, THSD4, THSD7A, THSD7B, TIAM1, TIAM2, TIGAR, TIMD4, TJP1, TLE3, TLL1, TLR4, TM6SF1, TMC2, TMEM108, TMEM114, TMEM132B, TMEM132C, TMEM132D, TMEM132E, TMEM135, TMEM177, TMEM178B, TMEM181, TMEM182, TMEM207, TMEM242, TMEM255B, TMEM266, TMEM268, TMEM65, TMEM86A, TMIE, TMOD3, TMPRSS15, TMPRSS2, TMTC2, TMX4, TNC, TNFAIP6, TNFRSF13C, TNIP2, TNS1, TPD52, TPD52L2, TPM4, TRABD2B, TRAF5, TRAF6, TRDN, TRIB2, TRIL, TRIM29, TRIM66, TRIM67, TRIP12, TRPC4, TRPC5, TRPC7, TRPM1, TSC2, TSHB, TSHZ1, TSHZ2, TSHZ3, TSNARE1, TSPAN8, TSSC4, TTC36, TTC7A, TTLL1, TTLL10, TTYH3, TUB, TULP4, TVP23B, TXNRD3, UACA, UBAC1, UBASH3A, UBE2E2, UBE2Q2, UCHL1, UCKL1, UFM1, UMAD1, UNC5C, UNC5D, UNC79, USH2A, USP24, USP25, USP30, USP38, USP6NL, UST, UTRN, UXS1, VAT1L, VCAM1, VEGFA, VIPR1, VIPR2, VMA21, VMO1, VPS13B, VRK1, VTI1A, VWA8, WDR20, WDR25, WDR89, WHRN, WNK1, WNT8B, WNT9A, WWOX, XAF1, XIRP2, XKR6, XPNPEP1, XPO4, XPO5, XPO7, XRCC5, XYLB, YIPF5, YY2, ZBTB1, ZBTB20, ZC3H15, ZC3H6, ZC3H7B, ZCCHC10, ZDHHC15, ZDHHC8, ZEB1, ZEB2, ZFAND3, ZFHX3, ZFHX4, ZFP36L2, ZFP64, ZHX1, ZHX2, ZMIZ1, ZMYND8, ZNF143, ZNF148, ZNF385B, ZNF385D, ZNF423, ZNF469, ZNF516, ZNF536, ZNF598, ZNF750, ZNF800, ZNF804A, ZNF804B, ZNRF2

Column: supplemental_table_s1-s9_bbae614(1).xlsx-TableS8-Unnamed_3
Genes (55): ASCL1, BHLHE22, CREB1, EBF1, EHF, ELF1, ELF3, ELK4, ESR2, ETV1, FIGLA, GABPA, ID4, IKZF1, MAF, MAFA, MAFF, MAFK, MEIS1, MSC, MYF5, MYOD1, MYOG, NEUROD1, NEUROG2, NFIC, NFIX, NHLH1, NHLH2, NRL, OSR2, POU5F1, SCRT2, SOX10, SPIB, STAT1, STAT3, TCF3, TCF4, TCF7L2, TFAP4, THRA, TWIST1, ZBTB18, ZBTB26, ZIM3, ZKSCAN5, ZNF189, ZNF317, ZNF331, ZNF341, ZNF418, ZNF549, ZNF680, ZNF768

Column: supplemental_table_s1-s9_bbae614(1).xlsx-TableS9-Table_S9_List_of_genes_whose_RER_correlate_with_vocal_learning_ability
Genes (222): AASS, ABCC1, ACER1, ADAMTSL3, ADGRG1, AKR1D1, ALKBH2, ALPK3, ANGPTL1, ANKMY2, ANKRD49, APOB, ARC, ARMC9, ASAH1, ASB2, ASB4, BAG5, BEND4, BOC, BOLL, C5orf24, CAB39L, CACNA1I, CASP6, CCDC174, CCDC181, CCDC34, CD2AP, CDC16, CDH19, CDHR3, CDK1, CECR2, CEP85, CEP95, CFAP65, CHAT, CHRND, CLBA1, CLCN5, CLIP2, CMTM7, COIL, COLEC12, COMT, COX6C, COX7A2L, CRAT, CSF1R, CTSD, CYB5R1, DCLRE1A, DHX37, DISP3, DLL1, DNAJA3, DNAJA4, DRD2, DSC1, DUSP5, DYNC1H1, ECE2, EIF4ENIF1, ELMOD1, EPHB3, ERCC6, ERP44, FAM135A, FBLN5, FBXO25, FRA10AC1, FSTL5, GAD2, GALNT5, GAS2, GEM, GGNBP2, GHITM, GPATCH1, GPCPD1, GPR143, GPR37L1, GRM2, GSN, GUCA1A, GXYLT2, HCRTR2, HELZ2, HSF2BP, HSPD1, ICOS, IFT46, IL17RA, INPP5K, IQCH, ISM1, ITFG2, ITGA4, KBTBD12, KCNK10, KIF20A, KLHL6, LAMB3, LAMC2, LARP1, LARS1, LATS2, LRRC41, LRRCC1, LY96, MADD, MAP3K3, MBD4, MC3R, MCAT, MCM8, MED24, MED8, MMP11, MRTFA, MYOM3, MYOZ3, NCOA3, NFATC2, NGB, NUDT13, NUDT5, NUP214, OBSL1, OTOP2, P2RY8, P4HA1, PATJ, PCDH9, PCMTD2, PEPD, PHF2, PIK3CD, PLCH2, PLK1, POU1F1, PPP1R3C, PREX1, PRLHR, PRPF39, PSAP, QRICH1, RABEP1, RASGRP1, RFC4, RFNG, RGS18, RIMBP2, RIOK3, RNASEH1, RNF141, RNF149, RRBP1, SAXO2, SCUBE2, SEC31B, SENP5, SERINC1, SESN1, SETX, SH3PXD2B, SLC35F2, SLC38A12, SLC44A3, SLC4A10, SLC51A, SLC5A11, SLC7A14, SLITRK6, SLX4, SMIM14, SNX7, SPATA17, SPEG, STK10, STX17, STX7, SYT16, TASOR, TBC1D31, TDRD15, TDRP, TENT5B, TESK2, TGM4, THEMIS, TIMM21, TMEM179, TMEM184A, TMEM198, TNFRSF11A, TNFSF8, TOB1, TOPBP1, TRAPPC4, TRAPPC8, TRIM66, TSPAN1, TTC21B, TTC29, TTLL4, TTLL5, UTP20, VRK2, WDFY4, WDR19, WDR35, WDR89, YIPF5, ZBTB49, ZFHX3, ZFYVE26, ZNF106, ZNF518A, ZNF804A, ZNF827
